Paper: PMC8650719
Source: Rummagene, which extracts columns of genes from supplementary tables. Genes are given as human symbols even where the study used another organism, and not in the table's order.

Column: Table_2.XLSX-Sheet1-gene
Caption: (NFκB), interferon alpha (IFNα), and interferon gamma (IFNγ) response, and allograft rejection (Figure 3, **Supplementary Table 2**)  Click here for additional data file
Genes (96): ABCB7, ACSL5, AP1M1, ATG4B, ATP2B1, ATP5IF1, ATP5MF, ATP6V0E1, BBX, BET1L, CCT7, CD300A, CD8B, CHCHD2, CIAO2A, COPA, COX6B1, DIPK2A, EBP, EHD1, ERICH1, FTH1, H2BC15, HBG2, HCST, HEXB, HLA-C, HLA-DPB1, ICAM3, IKZF1, ISG20, ITGA4, ITSN2, LMAN2, LTO1, LUC7L3, MCOLN2, MED23, MIEN1, MOSPD1, MT-CYB, MT-ND1, MYL12A, MYL6, NDUFB8, NDUFS5, NDUFS6, NPIPB4, NUDT5, OASL, OFD1, OGFOD2, OPTN, PCGF3, PDRG1, POC5, PPP1CA, PRKCQ, PSMA7, PTPRCAP, PUF60, RESF1, RGS10, RNF149, RNF214, RP9, RPL11, RPL27A, RPL35, RPL36AL, RPL37A, RPLP0, S100A10, S100A6, SAP18, SEC62, SHARPIN, SIT1, SLC52A3, SLC75A1, SMAP2, SRSF5, SUCLG2, SUGT1, THRAP3, TMEM123, TMEM231, TRABD, TRANK1, TRIAP1, TTC3, UBB, UXS1, ZBTB43, ZFP36L1, ZNF692
